Paper: PMC9515206
Gene lists read by software from the paper's tables and supplementary files (Rummagene). Names were converted to human gene symbols, whatever the organism studied; row order is not kept.

Column: 41598_2022_Article_20581.nxml--Marker
Caption: 8-color flow panel was developed to evaluate cell populations in the MFAT samples (Table **1**)  Summary of markers used and associated cell typesDRAQ5DAPICD45CD34CD146CD31CD90CD73CD105
Genes (6): CD34 MCAM NT5E PECAM1 PTPRC THY1
